Gene lists read by software from the paper's tables and supplementary files (Rummagene). Names were converted to human gene symbols, whatever the organism studied; row order is not kept.

Genes (11): B2M, HPGD, PAX5, PTGER4, PTGES, PTGES2, PTGES3, PTGS2, SDC1, TOP2A, TPX2
Column: pone.0255335.s010.docx-0-Transcript
Caption: list of qRT-PCR primers used in this study is provided in the supplements file **S1 Table**  List of human qRT-PCR primers.(DOCX)  Click here for additional data file

Paper: PMC8336874
